Paper: PMC11043048
Source: Rummagene, which extracts columns of genes from supplementary tables. Genes are given as human symbols even where the study used another organism, and not in the table's order.

Column: 12967_2024_Article_5197.nxml-Table_2-Lymphocyte_activation
Genes (136): CXCR5, IGFBP2, CHD7, IL2RA, SRC, IRF4, CCR7, TNFAIP3, LST1, PIK3R6, GLI2, NBN, THOC1, MDK, HDAC5, KLRC1, IRF2BP2, SLC11A1, ZC3H8, XCL1, ULBP2, BCL3, VAV3, FOXP1, CASP8, TP53, KAT7, ATG5, IRF1, CTPS1, DPP4, PTPN2, IL15, PRDM1, FYN, CD79A, MALT1, AHR, DLG5, POU2AF1, IL21R, RUNX3, AIF1, BANK1, CD83, PIK3CD, WNT4, NFKBIZ, SP3, GPHRA, CD8B, MAPK8IP1, IL6ST, SLC7A1, DOCK10, PAG1, EP300, IRS2, AZI2, TMIGD2, CD7, PIK3CA, ZBTB1, CRTAM, NCR3, IL23A, IL6R, SLC39A10, STAT3, LEF1, LGALS9, EZH2, SOCS5, SLC15A4, PAK1, PATZ1, NOTCH2, ITPKB, TNIP2, CTLA4, PRKCZ, HHLA2, PELI1, MYB, CD38, PAWR, SDC4, FCER1G, CD27, ZNF335, CD55, KLRC2, ST3GAL1, RUNX1, DUSP10, IKZF3, NCK2, RABL3, WDFY4, SIRPG, NTRK1, TREML2, CEBPG, PPP2R3C, ZMIZ1, SMAD7, RHOH, TCF7, IL20RB, CD180, TPD52, ZFP36L2, ICAM1, TRAF6, KAT2A, TGFBR2, CBLB, JAK3, VCAM1, FOXP3, AP1G1, TNFSF4, CHRNB2, SEMA4A, RELB, CD44, IL4R, RIPK2, CD8A, EBI3, HDAC4, KLF6, NFATC2, BATF, KIT, RSAD2

Column: 12967_2024_Article_5197.nxml-Table_2-Lymphocyte_differentiation
Genes (76): MALT1, IL2RA, PPP2R3C, KIT, KAT7, IRF2BP2, WNT4, RABL3, RIPK2, CRTAM, CHD7, LGALS9, TNFSF4, GPHRA, HDAC4, DOCK10, ZMIZ1, ZFP36L2, IL23A, EZH2, RUNX1, IL15, NFATC2, RHOH, RUNX3, CD83, CCR7, ZBTB1, IRF4, IKZF3, KLRC1, ZC3H8, LEF1, SP3, CD27, EP300, PRDM1, SOCS5, POU2AF1, FOXP3, MYB, PATZ1, TP53, BATF, PRKCZ, PTPN2, TGFBR2, CTLA4, DUSP10, HDAC5, KAT2A, KLF6, RELB, NTRK1, MDK, FCER1G, PIK3R6, NFKBIZ, PIK3CD, CD79A, CD8A, RSAD2, CEBPG, VCAM1, STAT3, TCF7, IL6R, IRF1, FOXP1, NOTCH2, ATG5, IL4R, GLI2, SMAD7, TPD52, ITPKB

Column: 12967_2024_Article_5197.nxml-Table_2-Lymphocyte_mediated_immunity
Genes (41): ICAM1, FOXP3, TNFSF4, RFTN1, CD55, CD27, IRF7, LGALS9, NCR3, FCER1G, MASP2, NBN, SLC15A4, BATF, C1S, CD160, IL18RAP, CD8A, ULBP2, AP1G1, LTA, C4BPB, KLRC2, BCL3, MALT1, IL23A, SMAD7, ZBTB1, XCL1, THOC1, RSAD2, KLRC1, CRTAM, PIK3R6, PRKCZ, IL4R, TRAF6, SUSD4, IL20RB, SLC22A13, CEBPG

Column: 12967_2024_Article_5197.nxml-Table_2-T_cell_activation
Genes (97): IL15, PAG1, CTLA4, CASP8, IL6ST, KIT, KAT2A, MYB, RSAD2, CD55, SRC, AIF1, FOXP3, IRF4, XCL1, WDFY4, IGFBP2, CD44, SP3, TCF7, IL23A, CD8B, FYN, SLC7A1, CD7, PIK3CD, IL2RA, TNFSF4, FOXP1, PTPN2, PRKCZ, CD27, SIRPG, PATZ1, CBLB, PAK1, GPHRA, MAPK8IP1, NFATC2, ZC3H8, ICAM1, STAT3, IRF1, NFKBIZ, ZBTB1, KLRC1, SLC11A1, RELB, SMAD7, HHLA2, RUNX3, IL20RB, MALT1, IL4R, PAWR, AZI2, CHD7, LGALS9, WNT4, RHOH, SEMA4A, TMIGD2, TRAF6, RIPK2, MDK, ATG5, ITPKB, CRTAM, PIK3R6, GLI2, PELI1, BATF, RUNX1, NCK2, DLG5, PRDM1, DPP4, BCL3, RABL3, SOCS5, CTPS1, VCAM1, IL6R, ZFP36L2, PIK3CA, CCR7, TP53, FCER1G, TGFBR2, LEF1, CD8A, DUSP10, TREML2, CD83, EBI3, SDC4, ZMIZ1
